Paper: PMC12026637
Source: Rummagene, which extracts columns of genes from supplementary tables. Genes are given as human symbols even where the study used another organism, and not in the table's order.

Column: genes-16-00400.nxml-Table_1-Gene
Genes (5): CSN1S1 CSN3 DGAT1 LPL SCD
